Gene lists read by software from the paper's tables and supplementary files (Rummagene). Names were converted to human gene symbols, whatever the organism studied; row order is not kept.

Genes (75): ABCB9 ACAT1 ACTRT3 ANO6 ARL14EP ARL6IP4 ATM ATP1B2 BET1L C11orf65 CD68 CDC42 CDK2AP1 CELA3A CIMAP1A CSTF3 CUL5 DMRT1 DNAH2 DNM3 EIF4A1 ELF1 EXPH5 FIP1L1 FOXO1 FSHB FXR2 GPR160 GREB1 KANK1 KMT5A LNX1 LRRC31 LRRC34 LRRIQ4 MCM8 MPDU1 MPHOSPH9 MRPS31 MRTFA MTRFR MYNN NLRP6 NPAT OGFOD2 PITPNM2 POGLUT3 POLR2A PSMD13 RIC8A RILPL2 SBNO1 SCAF11 SCGB1C1 SENP3 SIRT3 SLC25A15 SLC38A1 SLC38A2 SNRNP35 SOX15 STN1 SULT1B1 SULT1E1 SYNE1 TERT TNFSF12 TNFSF12-TNFSF13 TNFSF13 TNRC6B TP53 UGT2A1 WNT4 WRAP53 WT1
Column: Table1.XLSX-Supplementary_Table_6-Supplementary_Table_6_Prioritized_genes_from_GWAS_of_ULs_by_functional_mapping; Table1.XLSX-Supplementary_Table_6-Unnamed_1
Caption: Click here for additional data file

Genes (76): ABCB9 ACAT1 ACTRT3 ANO6 ARL14EP ARL6IP4 ATM ATP1B2 BET1L C11orf65 CD68 CDC42 CDK2AP1 CELA3A CIMAP1A CSTF3 CUL5 DMRT1 DNAH2 DNM3 EIF4A1 ELF1 EXPH5 FIP1L1 FNDC3A FOXO1 FSHB FXR2 GPR160 GREB1 KANK1 KMT5A LNX1 LRRC31 LRRC34 LRRIQ4 MCM8 MPDU1 MPHOSPH9 MRPS31 MRTFA MTRFR MYNN NLRP6 NPAT OGFOD2 PITPNM2 POGLUT3 POLR2A PSMD13 RIC8A RILPL2 SBNO1 SCAF11 SCGB1C1 SENP3 SIRT3 SLC25A15 SLC38A1 SLC38A2 SNRNP35 SOX15 STN1 SULT1B1 SULT1E1 SYNE1 TERT TNFSF12 TNFSF12-TNFSF13 TNFSF13 TNRC6B TP53 UGT2A1 WNT4 WRAP53 WT1
Column: Table1.XLSX-Supplementary_Table_6-Unnamed_8
Caption: Click here for additional data file

Genes (74): ABCB9 ACAT1 ACTRT3 ANO6 ARL14EP ARL6IP4 ATM ATP1B2 BET1L C11orf65 CD68 CDC42 CDK2AP1 CELA3A CIMAP1A CSTF3 CUL5 DMRT1 DNAH2 DNM3 EIF4A1 ELF1 EXPH5 FIP1L1 FOXO1 FSHB FXR2 GPR160 GREB1 KANK1 KMT5A LNX1 LRRC31 LRRC34 LRRIQ4 MCM8 MPDU1 MPHOSPH9 MRPS31 MRTFA MTRFR MYNN NLRP6 NPAT OGFOD2 PITPNM2 POGLUT3 POLR2A PSMD13 RIC8A RILPL2 SBNO1 SCAF11 SCGB1C1 SENP3 SIRT3 SLC25A15 SLC38A1 SLC38A2 SNRNP35 SOX15 STN1 SULT1B1 SULT1E1 SYNE1 TERT TNFSF12 TNFSF13 TNRC6B TP53 UGT2A1 WNT4 WRAP53 WT1
Column: Table1.XLSX-Supplementary_Table_7-Supplementary_Table_7_Expression_values_of_the_prioritized_genes_in_30_tissues; Table1.XLSX-Supplementary_Table_7-Unnamed_1
Caption: Click here for additional data file

Paper: PMC9315954
